Gene lists read by software from the paper's tables and supplementary files (Rummagene). Names were converted to human gene symbols, whatever the organism studied; row order is not kept.

Genes (6): APOC1 APOE C1QB CCL18 FABP4 FCN1
Column: sciadv.adm8836_sm.pdf-0-VCAN

Genes (12): APOC1 APOE C1QA C1QB C1QC CCL18 CCL3 CCL3L1 CCL4 CCL4L2 CMTM2 FCGR3B
Column: sciadv.adm8836_sm.pdf-1-GPNMB

Paper: PMC11290487
